Paper: PMC10232730
Gene lists read by software from the paper's tables and supplementary files (Rummagene). Names were converted to human gene symbols, whatever the organism studied; row order is not kept.

Column: mmc4.pdf-17-Unnamed_0; main.pdf-17-Unnamed_0
Caption: Multimedia component 4
Genes (5): AKT3 GSK3B MTOR NDUFS4 PIK3R1

Column: mmc4.pdf-18-ACSL3_p-AMPK; main.pdf-18-ACSL3_p-AMPK
Caption: Multimedia component 4
Genes (10): APOA2 ATG13 ATP6V1B2 COX7A2L CPT1B ELOVL3 FABP1 IGF1 IRS1 PRKAA1
